Gene lists read by software from the paper's tables and supplementary files (Rummagene). Names were converted to human gene symbols, whatever the organism studied; row order is not kept.

Genes (56): AKT1, AKT2, AKT3, ALK, AR, BRAF, CD274, CD74, CDK4, CDKN2A, CHEK2, CTNNB1, EGFR, EML4, ERBB2, ERBB3, ERBB4, ESR1, ETV6, FGFR1, FGFR2, FGFR3, FLT3, GNA11, GNAQ, GNAS, HRAS, IDH1, IDH2, KIF5B, KIT, KRAS, LMNA, MAP2K1, MET, MTOR, NCOA4, NRAS, NTRK1, NTRK2, NTRK3, PDGFRA, PIK3CA, PTEN, RAF1, RET, ROS1, SDC4, SLC34A2, SLC45A3, SMO, ST7, TACC2, TFG, TP53, TPM3
Column: mmc1.xlsx-Supplementary_Table_S2-Supplementary_Table_S2_List_of_variants_obtained_after_targeted_sequencing_of_425_ctDNA_samples

Genes (19): ALK, AR, BRAF, CTNNB1, EGFR, ERBB2, FGFR2, FGFR3, GNAQ, HRAS, IDH1, KIT, KRAS, MET, NRAS, PIK3CA, PTEN, RET, TP53
Column: mmc1.xlsx-Supplementary_Table_S3-Supplementary_Table_S3_Performance_of_ctDNA_based_profiling_assay

Paper: PMC12158504
